Paper: PMC5773651
Source: Rummagene, which extracts columns of genes from supplementary tables. Genes are given as human symbols even where the study used another organism, and not in the table's order.

Column: 204_2017_Article_2036.nxml--ADV
Caption: The HepG**2**  Drug toxicity in HepG2cells transfected with single ADV-CYPsx4CYP2E1CYP2C9CYP2C19CYP3A4CYP1A2CYP2D6CYP2B6CYP2C99
Genes (7): CYP1A2 CYP2B6 CYP2C19 CYP2C9 CYP2D6 CYP2E1 CYP3A4
